Paper: PMC7312183
Source: Rummagene, which extracts columns of genes from supplementary tables. Genes are given as human symbols even where the study used another organism, and not in the table's order.

Column: ijerph-17-03802.nxml--Gene
Caption: reverse transcription kits (Applied Biosystems, Carlsbad, CA, USA). The specific primers are listed in **Table 1**  Primers used for real-time PCRBcl-2BaxABCA1ABCB11HMGCRSREBP2GAPDH
Genes (6): ABCA1, ABCB11, BCL2, GAPDH, HMGCR, SREBF2
